Paper: PMC8818656 (part 1 of 2)
Gene lists read by software from the paper's tables and supplementary files (Rummagene). Names were converted to human gene symbols, whatever the organism studied; row order is not kept.

Column: JCSM-13-621-s001.xlsx-DEGs-Muscle_fibers
Genes (1777): CRMP1, CLIC5, MACC1, DDX19A, VSTM2A, OLR1, CDKN2A, BSPRY, ZMYND12, DRC2, NRXN2, EYA2, ADGRF1, HCN4, A4GALT, UNC79, CFAP299, ARHGAP29, ACSBG1, LOC102723475, C1QTNF7, PRSS56, TMPRSS11A, MMP9, IRS4, FHIP1A, DNAI2, ZNF483, SGCA, DLX6, FDFT1, OSR2, MRM1, ARHGEF19, GPR87, ERG, GREP1, STMND1, LACC1, BID, CA14, CLDN9, LAMP3, TMEM191B, PRTG, CAPNS2, TTLL9, C1QTNF1, HOXB3, FXYD3, OMD, ACP3, JDP2, GSX2, DYNLT4, FHOD3, UBXN10, CELF1, SHISA2, HTR2A, ACAN, AGFG1, IRF5, DRC7, ZNF160, CCDC93, BSCL2, RGS8, ANO9, IGFBP3, SVEP1, CRISP3, SIAH3, TIMP1, URM1, AHNAK, PTPRN, CTNNBL1, PPP1R42, MYLK3, SLC9A3, SOST, TJP3, CACNG7, HOXC8, LHX6, FBXW11, DDN, RIMBP2, GAS2, SH3GL2, PENK, PDE4C, HMCN1, MYL4, STARD5, LOC124904411, HOOK1, MATR3, CATSPERD, POU4F2, TUNAR, MASP1, LAMC2, GJB3, ADAMTS9, PRKCH, CFAP52, JUNB, RIIAD1, AGR3, STMN2, NET1, RNF43, VSTM2B, SYT12, VAT1L, OTX1, SCARA3, ONECUT1, NOS3, NKX6-3, NIPAL1, IFIT1, TUBGCP4, CIMAP3, OR2A4, SPOCK2, OXGR1, PCDHB5, MDGA1, MCHR1, CLEC18A, EFHC2, CTNNA3, COX20, TTLL10, RALGPS2, TRIM29, PODN, MYL1, C2orf15, CIMIP1, BHLHE40, UBFD1, ME1, KLHL32, NFIX, NUPR1, WNT11, TNFSF15, CDHR4, LRRC43, GLT1D1, DUSP26, PPT1, CA2, NFKBIL1, PIK3AP1, RBM46, NOPCHAP1, ST14, REEP2, CH25H, TMEM40, LOC102725191, BICDL2, TINAGL1, PDIA2, ADAMTSL5, CAMK2B, GPRC5A, PCDHGB4, CASQ2, MYH14, GPR17, FKRP, BCAM, TTC39A, ZIC3, RUNX3, TOR1AIP1, FAM174B, GOLGA7B, CACNA1D, RPGR, FOXP1, ZNF736, AGR2, HHIP, GJB6, SAXO5, TREX2, NBEAL2, FOXI3, MAK, CRHR2, SECTM1, SVIP, CLDN7, STYK1, PCSK6, SBK2, CFAP96, LSM8, CLDND2, ESRRB, FOXC2, CEACAM6, DPPA4, CIMIP5, CADM3, TMPRSS3, BCAN, KLRG2, OMG, SCRT2, ATP6V0D2, DNAAF6, GABBR2, ANKRD35, ELF3, ADGRF4, DNAH5, CCDC160, ST8SIA3, LRRC18, ECRG4, GTF2A2, CHRNA3, CUEDC1, FUNDC1, IL5RA, MFNG, GCNT4, SPR, BCHE, VWA5B1, CFAP77, NPIPB6, SFN, COL21A1, TIMP3, CFAP43, TRIB3, BCL11A, CFAP107, MTUS1, MMRN1, AQP4, H1-2, GPR26, CXCR4, WSCD2, PNPO, ADRA1A, NUTM2F, KCNQ5, CFAP53, S100A4, CDC20B, PTCH1, C6orf118, JPH4, EHF, ROBO3, ELOVL7, MISP, ITIH6, MEDAG, C1orf210, COL15A1, EGFLAM, S100A11, CTAGE9, PDZD7, CDHR1, KLHL24, FAM133A, PITX1, FNDC5, TMEM154, GPX2, KLF4, CFAP144, PNMT, AK7, IGFBP4, DNAH11, COPZ1, NCF2, STAP2, LRRTM2, GBGT1, KLF5, FHAD1, PLPBP, TEKT4, LIPH, GSTA3, AK3, SYTL5, AQP3, PRRG2, KCNJ16, SCUBE3, SERPINB2, G0S2, APOBEC2, KCP, ASB5, NDST4, NHLRC4, CCDC170, CACNA1C, VPS26A, BMPER, CFC1, SPMIP1, SLC67A1, PPP1R16B, PPL, COPZ2, CTNNAL1, PKD1L2, CYP26A1, DUSP5, CPEB1, SYTL1, NBPF10, CPM, SLC16A5, RAB43, PNCK, BRICD5, NAA50, NDST1, CEBPB, DAW1, GFRA2, CHAT, RSPH1, OXER1, MT1F, BIVM, ITGAV, IRF6, C4orf54, HPCAL4, LAD1, NFIB, VGLL2, FSHR, ZIC1, MYOG, CCDC81, LRRN2, SLC40A1, ZNF487, UBE2QL1, BEND4, KRT6B, ADGRE2, CBR3, GLP1R, ASPHD1, CAPSL, SSBP1, SPINT1, CACNA1A, C3, RENBP, TSPYL5, SMCHD1, SCX, DIRAS1, JPH2, PSD2, L3MBTL4, IKBKE, GABRG2, MYMX, HOXD10, PRDM11, FOXA2, CPXM2, COMMD3, SOCS7, MYH8, SPINK5, CCNA1, PHYHIP, BCAP29, TMEM54, WDR38, SHISA6, AFF3, OVOL2, CFAP99, SHOX2, C22orf15, XCR1, MYOM2, FOXD3, IGFBPL1, TNFRSF11B, LRRC23, CARTPT, ARTN, TRPM3, HSD11B2, TRMT9B, LRRC71, PACRG, CNMD, RYR1, FAM184A, KCNA2, PTPN6, PKHD1, LURAP1L, DCDC2, NECTIN4, PAX7, PHYHD1, MMP24, MYO1D, WDR17, OLIG1, BST1, SUSD1, SCN3B, CIMAP1B, CNTN4, DNAH12, EPSTI1, ERICH2, MYOM1, CLMN, CRB3, ALDH1L1, SAP25, MYBPC1, GPR61, EFEMP2, TUBA4B, WNT2B, ATP1A3, CCDC13, CLMB, NYAP2, LRRK1, RASSF6, LANCL3, SMYD1, FREM3, AADAC, SLC2A5, AHR, LOXL4, ARHGAP10, CREB3L1, PTPRH, ZNF440, B3GAT2, PPP1R3B, AMTN, PPFIA4, MUSK, ZBTB16, CYTL1, AKAP6, CHURC1, DCC, FCHO1, EPS8L2, SBSPON, SLC6A4, SLFN11, GDF7, HCLS1, INHA, EFCAB12, FZD10, ERP27, NWD2, GPX4, CDH15, BTBD10, BTNL9, MAB21L4, RASGRF1, KRT17, CIMIP2B, GATA2, CA4, GPD2, TH, WIPF3, PPP1R1A, BARX1, SH2D3A, CEACAM5, SAXO4, KCNK3, TRIM54, ZMYND10, FOXE1, ATP8B3, TMPRSS13, IL17B, PPP1R1B, ADAT3, BROX, WIF1, LMO7, MAP3K19, CORIN, CSTB, RGPD8, RASGRP2, TTC16, TRDN, SPRY2, POTEF, FOXD2, PSMD9, FOXN1, NIPAL2, COL8A2, LMX1A, TRIM47, NR2E1, PLAAT4, DMRT2, LTBP1, CAPN1, KCNIP2, RTP4, ANKRD65, SRPK3, GJD2, MUC16, VXN, TMEM215, TP63, U2SURP, WNT10A, FOLH1, ECEL1, SRRM3, HPGD, CYB5A, VAMP8, BUD31, LRRC32, HGF, RAMP1, SPAG6, BICC1, ARHGAP18, TENT5C, ATP6V1G2, CCK, SNCB, CRISPLD2, FRMPD1, INPP5D, GLI1, PDE2A, SOCS1, NELL1, SMPD3, HOXD3, PCDHGC5, KDF1, FOXC1, LTBP3, CRYBB2, CA12, ASIC4, PMEPA1, RGL3, CLCF1, MYOT, IGFN1, CFAP263, ZC3HAV1L, LYNX1, PTGS2, MNS1, KRT5, NTPCR, CRH, CMTM7, NFKB1, SLC17A7, CLVS2, SACK1E, GCK, IFIT1B, PRND, GBP6, GBP3, COMT, FES, ARAP2, KCNJ3, ESRP2, TENT5A, TPPP, AKAP14, KHDRBS2, STIMATE, ZNF556, PRKCB, SLC39A12, GDPD2, ONECUT3, KIAA0040, FAM20A, IQUB, ZNF428, LLGL2, SCNN1A, UPK2, ART3, CYP11A1, CABCOCO1, TCEAL5, RNF207, GABRA4, SMAGP, TMEM26, RDH11, SERPINA5, TMEM132C, SEMA3F, POLR2J3, TWIST2, CD4, SLC17A8, TLE2, TMEM125, PRR15L, LMOD3, BEX5, ARC, TIGD1, SLC13A4, KLK13, PCDH15, TXNDC5, ARHGEF35, WNT6, UBE2G2, COL5A1, KRT4, PDLIM1, FUT4, TGM2, PRRG4, SLC7A2, ALDH3B2, MAP3K5, APOL4, FAAH2, LAMA3, PDE5A, MYT1L, UTP14C, OGDHL, AP1S3, LINC02798, GATA6, IQCJ-SCHIP1, LRRC46, ALX1, PIEZO1, CPQ, IL1B, GUCY1A2, CLDN4, ARHGDIG, DYDC2, TMEM119, BCL11B, RGS7BP, AP1M2, ACTN2, CBLC, SEMA3D, IRF4, DLX5, HMGCLL1, FOSL2, OR7C1, ST8SIA5, SOX14, ZIC5, SHD, NPBWR1, ANXA2, MYD88, FOXJ1, EDARADD, ARHGEF38, KCNK6, ENO2, RBFOX1, GDF3, PKP1, FZD1, CLCN2, PDE4B, DHDH, NR5A2, MUC15, IGFBP5, SPAG4, GRIP2, PROKR1, ARHGEF4, AIM2, KRT6A, GMDS, PARM1, LGALS3, LPAR1, PCOLCE, ATP13A4, XKR7, NEFL, MYB, NTNG2, SCEL, COL4A4, BLNK, MSX1, C11orf97, HSPB3, CFAP45, ALKAL2, TCF19, BBOX1, LHFPL4, WDR49, GEM, KCTD19, S100A10, MYOZ2, LRATD2, HPSE, POPDC3, KLHL1, IL36RN, NEK5, WDR77, ISM1, ENPP2, CCDC102A, RUNX2, SYT4, SLC35F2, CHMP4C, PLEKHG6, MAOB, TEAD3, SMPX, TMCO4, ADAMTS20, CEP126, CASP4, RSPH4A, H2AC8, SEMA3A, XKR9, LRRC56, CFAP47, SLC9A9, MICOS10-NBL1, ATP2B2, NKX2-4, BMP3, ACSL6, CDC50B, ATXN3, TPRG1, CHGB, GADD45B, LGSN, CYP26C1, DDA1, LOC122455342, NES, ACAD11, LRFN2, S100P, ALDOC, TEKTIP1, DRC9, LYPD6B, RUNX1, ASB4, ACTA1, THBS1, ARHGAP36, H2BC26, EGR1, FBXO4, ROPN1L, ACKR3, MYBPH, CRYBG2, NPL, OPRL1, MRPL30, CTSV, LRTM1, PPP1R13L, KCNMB1, GLRA1, ATP10B, CHST9, NPTX1, FUT5, FXYD7, SEC14L6, PDGFRL, CCDC180, FOXD1, MREG, RNF128, KLHL30, DYNLT5, SV2B, ATP12A, FAM216B, AAMDC, GALNT6, PTTG1, SEZ6L, HDC, RSPH14, INSYN2B, GRIA2, VAMP2, EBF1, DSCAML1, IGSF21, SIGLEC10, KLF13, PERP, TFAP2C, CDCP1, HLA-C, NEK10, BRINP1, LIPT1, SMIM12, CAMK1G, PCSK1, DRAXIN, SPRR1B, SPATA17, CHST15, HTD2, PERM1, RASEF, SH2D4A, FOLR1, BAIAP3, CYB5B, FIBCD1, WDR93, TMPRSS5, GABRB2, TIE1, ADAMTS18, POF1B, PRDM13, CFAP92, XIRP1, GUCA1A, ODAD3, CFAP57, ELAVL3, FGF18, SLC7A6, WNT1, C1QL3, HPN, EPN3, ETFBKMT, CHRNA2, CRB2, TTC23L, SUPT3H, LRRC73, NDUFC2-KCTD14, NTN1, SLCO2A1, ZNF382, NDRG4, CLVS1, ASPN, CKM, GPR12, SPATA18, JAKMIP3, EVX2, PCDHGA8, CTHRC1, FDXR, MPP1, SERPINB7, ACSM3, ACTRT3, GPR37L1, TNS2, CRTC1, GDF5, VIT, CHD9NB, MTCP1, SNTN, GCOM1, CDH3, PRDM16, RASGEF1A, SLC35F4, PCDHGC4, LHX2, DNAH7, ATP2A1, HSPA12B, PAX2, WNT3A, TMEM196, SYN3, MAP1LC3B2, TTC29, LTBP2, FBXL22, TSPAN14, DTHD1, TGM3, TBX10, CFAP161, APOBEC3B, CFAP74, CFAP157, SVOP, MUC12, DNAI7, TRIM55, PDX1, HOXC10, CD101, THAP12, SEMA5B, IER3IP1, KCNG1, WNT7A, HTR1D, PRSS8, ATP1B4, UNC5A, ATP6V0C, MRLN, ACSL1, GPR83, BARHL1, EFHC1, PAX5, NADK, FUT1, RBKS, S100A14, CHRNA1, B3GNT3, FAM47E-STBD1, PKP2, CIMIP6, CCDC163, KIRREL2, CROCC2, GJD4, GBX2, XIRP2, NMNAT2, CACNG2, TTN, RBPMS, DLX3, TLCD3B, KLHL40, SERPINB13, PMP22, KLHDC7B, PRSS35, NEURL1, PLPP7, CHST8, SORCS1, VSX2, ENTPD8, DCT, ZIC4, CD72, RNF6, FAM81B, DNAJC14, CD99L2, ANKRD22, RGS16, PIAS1, ANKRD52, CES3, GDF15, STON1-GTF2A1L, GABRA2, SPTLC3, ZDHHC22, CFAP276, PACSIN1, NEB, DPP6, AMN1, RAX, CCKAR, TAP2, POMC, TMC6, PGR, RPS6KL1, ODAD4, SACK1B, TLR2, FGF4, TWIST1, ZNF474, SULT1E1, RPL30, ARHGAP28, KRT6C, KRT7, TEX9, ELP4, FOXA1, PRPH, MATN4, MCTP2, BPI, MYH7, HEPACAM2, SPHKAP, ADAMTS17, SLC38A4, PLK5, NMI, SPARCL1, MRPS17, GRIA4, MAB21L1, COL1A2, GRM8, SMOC2, PAX8, RIPK3, C6orf132, PAX3, EVPL, SLC1A1, MFSD6L, HSPB2, ASCL5, RXRG, SIM1, LAMB3, SULT1C2, CCDC68, SLC2A12, IKZF2, NTN3, SLITRK2, MS4A6A, SPX, PNPLA3, EDA2R, KCNQ3, NPPC, SRXN1, ITPR3, EFCAB10, NUTM2A, OLIG3, EHD2, ELF5, RAMP2, TTLL6, TC2N, CLEC18B, COL16A1, CEBPD, HOXA3, LMNTD1, SLCO1C1, DNAJC12, MYH2, OSMR, DMRTA2, HKDC1, THBS2, PNMA8C, CEBPA, EN1, STK32A, ITGB6, IRAK3, STX19, MRPL13, S100A16, SPEF2, TP73, LDB3, HNRNPH2, ACTC1, DRC11, HTR1A, KCNK2, P4HA3, DLGAP3, DES, CDKL2, PTCHD1, ATOH1, COL12A1, LMNTD2, SCGB1A1, PRR5-ARHGAP8, LYPD3, ARMC3, HCRTR2, RERG, KRT13, TCEA1, SHC3, PMEL, LSS, CLDN6, ARPP21, CAV2, LCTL, GPR22, SLITRK6, FBLN5, HOXA2, C19orf33, NGF, TNNI2, B3GNT9, TSPAN19, POU5F1B, QRICH2, CTAGE4, NKX3-1, GRM2, MYF5, SPAG17, FERMT1, GRB7, ROR1, LGI1, ENTREP1, PBX1, HSD17B14, QNG1, PYGM, CEP20, FRAT2, EGFL6, CAVIN3, DNER, SLC24A4, NFASC, FOXG1, TMPRSS9, RPH3A, COL8A1, FLRT2, CATIP, GPAT3, RASA4, FAM181B, HCAR3, LYNX1-SLURP2, RAB25, TGFB3, BAIAP2L1, KLHL41, APOL6, FAM107A, GSG1L, NAPEPLD, PDK4, CP, CFAP61, TNFSF12, RSPO3, ZNF469, RAB3C, PABPC1L2A, SLC17A6, SLC24A2, SPATA4, C1orf105, HOXB1, ZFYVE28, NRN1, CDS2, DRC5, GLIS1, CACNA2D3, SEPTIN4, LRP2BP, LRRC36, NAALADL2, HES7, SNX15, SIX2, HOXA10, MYO5B, ST6GALNAC1, RBBP8NL, CXCL12, INSC, KRT80, ZNF575, SPAG8, EVC2, NPW, DGCR6, PLEKHD1, CARMIL3, OLFM1, SH3TC2, GRHL2, HJV, SLC4A5, SERPINB10, VWA3B, ST8SIA1, ADRB1, VTCN1, SLN, SPTSSB, OAS2, MBOAT1, VAX1, TES, ESRP1, FRK, CBLN1, SLC6A20, HLA-DRB1, CD9, ENKUR, GPRIN3, DCTD, UBE2V1, ISM2, MFAP4, FPGT-TNNI3K, RPRML, SPTB, LGALS3BP, SRRM4, SNCG, DSP, PCLO, LIPM, FZD5, PSD4, DTX3L, IFNLR1, STC1, DMRT3, WFIKKN2, SEZ6L2, OAS3, CFAP184, CFAP65, PHEX, FEZ1, RSPO1, KIAA2012, GATA3, PHOX2A, CAPS2, LGI4, FGFBP3, BBIP1, PRR29, NEFM, C5orf24, UNC80, TSPAN7, C5orf58, TRIM72, MAB21L2, TACSTD2, COL17A1, S100A6, TNFRSF11A, CBLN4, PRSS16, SERPINA3, ZNF441, RHOD, WNT10B, CD248, ADCY8, RND2, PHF24, GDNF, KCNAB2, SACK1F, FOXQ1, GRAMD1B, CLU, TAC1, PRR15, PIWIL4, MYPN, FAM229A, TFAP2B, LMOD2, PKP3, ZNF860, ARHGAP40, NRTN, LRRC74B, ZNF329, DAPP1, GRHL1, C3orf52, CXCL16, WNT2, HRH1, NUDT19, OLFM3, GRIN3A, ZBTB42, MARCHF10, COL1A1, APOE, ANKRD66, MRPS27, POLR2F, DRD2, MCF2L2, CTSS, PDGFA, ARHGEF5, ADCYAP1R1, LURAP1, PRMT2IP, FGB, IFIH1, UPK1B, CFAP210, ATP8B1, MORN3, C1QTNF2, ANO4, TUBB6, CER1, MAP3K7CL, CFAP46, RAB11FIP1, PTPRC, MYF6, TRH, ZNF750, KLF2, HCAR2, SAMD9L, CHRNA4, VGLL1, NGEF, NLRP3, CACNG1, MYH6, APOOL, TINCR, SMIM38, DRC1, MYOD1, ARID3C, ZNF229, ACP7, CDH22, POU4F1, SAMD12, APOD, KLHDC7A, HES2, FOS, VWA5B2, TMPRSS4, PPP2R2C, SH2D5, SGIP1, CACNA1S, RPS27L, MEX3D, LBX1, SEMA3E, VSIR, AGO1, ISL2, ANGPTL6, TSPAN12, ERLIN2, ADA2, LRRC10B, TTC6, PCP4, CRYBG1, BNC1, GALNT3, GAS2L2, FOXF1, C16orf86, GRHL3, FGD5, MMP13, CREG2, WDFY4, DNAJB13, TNNC1, HTR2C, GNAT3, CDH26, RNF182, CFAP95, CDH1, CYS1, EPHA10, FMN1, STOML3, PTBP3, DLK2, MCOLN3, JADE2, C7orf57, SLC28A3, CPLX1, IKZF3, TNNT2, TAC3, SSUH2, KLC3, GLUL, PRSS22, LARGE2, OVOL1, PTCH2, C11orf98, SAMD5, TRPC4, AJAP1, HOXA4, LTBR, SYNGR3, PDE1B, KRT222, CCDC60, CADM2, PRRT1B, DNAI3, TEKT1, GOLGA6L4, BAALC, IL10RA, PLP2, DYNLRB2, RPE65, VEGFA, CMTM5, ADGB, UBE2D4, GJA5, SYK, ADAD2, IL11RA, NKX2-1, SULT1B1, CYP2S1, SHH, SYP, FCGR1A, NUP62CL, MKX, SULT1A2, L1CAM, RAB6B, STMN4, TNS3, CYP2W1, GJB2, UPK3B, CTAGE15, LRAT, TNNT1, ANXA3, SLC9A4, OTX2, TPPP3, CPLX2, THEM6, OSBPL10, ADAMTSL3, KCNJ9, TCF21, SLC6A5, MARVELD3, RBFOX3, SOHLH2, C10orf143, TMEM63C, TRPC3, KRT15, ANK1, LAMA4, ABCG4, TCF4, SDHC, NALF2, CPNE7, TMEM132E, PLSCR4, SLCO4C1, MEGF11, TMEM117, THRB, ZCCHC12, YPEL4, KCNC4, ERV3-1, XKRX, SP5, RIMS3, GJB5, RNF144B, ONECUT2, CYP24A1, MYMK, NT5E, GPA33, BAIAP2L2, POGLUT3, MPZL2, PAX1, AOPEP, RARG, ITIH5, SYT8, GSC, PIK3R2, GABRP, GABARAP, ICOSLG, RHOV, SNTG1, TNFRSF1B, CYRIA, CLDN20, ATP6V1B1, KRT19, ILDR1, RP1, CLIC3, CHRNB4, CKMT1A, RELL2, ZAP70, EVX1, SPRR3, FYB2, TMEM72, CMTM1, AMER2, PAX9, SCN2A, FAM131C, EPHA8, CXCL1, TMEM167B, F13A1, P4HTM, ITGA11, CEND1, TBX1, FOXF2, PRNP, FZD8, TMEM74B, NTF4, AR, CTAGE8, P2RX3, ADAM33, CAPG, TMEM273, BEST1, ACTL6B, NIBAN1, HOATZ, PPP1R11, ALX4, NHLH1, ANPEP, FAM163A, TNNI3, FNDC1, MYO18B, LMX1B, LAMP5, UNC45B, CLXN, ARPIN-AP3S2, SSC4D, MAP1LC3C, INSYN2A, CLDN5, EXPH5, CNKSR1, SEC14L5, LGR5, KRTAP5-1, MYH7B, GPR85, PHOX2B, ANKRD36, DNAH9, GRIK3, FNBP1L, ZNF213, TMPRSS11F, MAT1A, TMEM11, TGFA, MYCBPAP, TEKT2, DSC3, SLC6A2, DNAH6, DNAH2, RPL22L1, RAB3A, KIF5A, PCDHGB6, CAV1, GUCA1B, ASCL2, EPCAM, TICAM1, DNAI1, GABRA1, SPEF1, CEP43, HOXC5, SLC6A14, GLRA2, STAC3, CELSR1, LRRIQ1, PCP4L1, ITGB4, SRP19, DLGAP2, LOXL1, CNR1, DISP3, CTAGE6, SERPINB9, PRRX2, LOC102724200, ESPNL, SLC9A2, SPMIP6, ASCL4, ANKRD29, KCNS1, SHISAL1, CIBAR2, CNTNAP5, EPYC, GPR78, BNIPL, INHBA, IL17RE, OR2A7, LPAR5, LRRC9, EMC4, NCKAP1L, TCIM, COL25A1, CNTNAP3B, CHRND, C10orf105, ACOT11, GPR156, BCL6, BRD2, CCDC3, ALCAM, MAL, GSX1, MYH3, ERICH5, PLEKHN1, NMRK2, IRX1, PPP3CB, ZNF558, NOS1, ECHDC2, MYOM3, CXCL5, MSTN, C6orf141, CD164L2, SLC32A1, TMEM169, PAX6, ATP2B3, COL10A1, EFNA1, KIF19, TTR, DLEC1, ZFP1, DNAAF1, DPT, BGN, HOXB2, MGAT5B, FOSB, COL6A6, SOWAHB, B4GALT1, LHX8, SLC35F3, TBL1XR1, DIO2, POU3F2, KRT8, TLR3, DLX4, CAV3, DRC10, SMTNL1, RIPK4, ODAD1, MMP10, RAPSN, OGN, ZBBX, LGR6, ITGA4, C1orf116, SAMD9, GSTA1

Column: JCSM-13-621-s001.xlsx-DEGs-Unnamed_2
Genes (779): RNF207, CYP2W1, KLF6, TXNDC5, FXYD3, SCGB1A1, KCNJ13, SPRR2E, MSTN, OAS2, TNNT1, ADAM33, TCERG1L, NRIP1, ATP1B4, KLHL40, TMPRSS4, HSPB3, XIRP1, GBP3, SACK1B, ZNF593, GBP2, CAPSL, LRRK2, PHEX, TAF11L12, DNAH12, PTBP3, NAPSA, TSPAN8, TMC5, HOXD3, SLC2A3, DNAAF1, CARNS1, FOXG1, KRT5, PCDHA11, CFAP57, ANKRD66, DCT, SCEL, C1R, FOXA1, HNF4A, TUBGCP4, FKRP, FGB, GPD2, AHSG, NAT14, GDF7, RPL22L1, EVX2, SGSM3, CRISPLD2, GJA5, CRHR2, PPP1R42, GRB7, LGALS3, STX18, GSTA1, OSR2, WSCD2, ATP2A1, LGI1, GSTA3, CYP2S1, CFC1, COMT, CCDC157, IRF6, HTR2C, FOXQ1, FAM216B, RGPD8, BMP3, FGG, APOB, CARS1, S100A16, MMP1, FGD5, FXYD5, LAMB3, SLC13A4, CLMN, RPL15, MYOT, EVA1C, RFPL4AL1, RNF128, CHRND, FEV, ZNF440, CCK, TBR1, TBX5, TTC29, BICDL2, OTX1, COX6B1, VCAM1, AP1M2, NTF3, RPE65, RIPK4, MLC1, KDF1, KRT15, IFI16, SFTPD, CSTB, S100A6, LOC102724594, AQP4, LHX6, LEFTY2, ELF3, SFRP5, APOC3, MRPL49, POLR2J3, PTPRC, LHX8, VWA5B1, ANKRD22, RIBC2, PNP, PRAMEF1, HBA2, IFIT1, CMTM8, NTS, MRPL10, APOA2, TFCP2L1, EPYC, CXCL8, MYPN, SLC22A3, S100A14, NUMB, VWA3B, TP63, CD83, CNTN4, SUSD1, HJV, MYO18B, SPINT1, ATP8B1, SLC26A5, NDUFC2-KCTD14, SOST, FAM124B, CTHRC1, MYBPC1, ATOH1, ITGB4, NECTIN4, AGER, RPL30, RHOV, F11R, PAX9, SLCO1C1, TRIM48, KCNK13, AOC1, RAB43, PCDHGA11, STIMATE-MUSTN1, RFPL4A, VAX1, IRAG2, GLYCTK, ISL1, HHIP, FAM81B, CDH15, TNFSF9, FERD3L, AGPAT1, ARL6IP4, CHD9NB, CUEDC1, TRIM43B, SERPINE3, ZSCAN5C, NMRK2, SPAG17, CDC20B, SERPINB2, ASPN, ADGRF5, FZD5, OAS1, CASS4, SLC6A13, HCAR3, MUC1, MAFB, NPC1L1, LCTL, STMND1, LMX1B, MYH14, TRIM61, PRAMEF20, EPSTI1, SH2D3A, ALX4, TLE2, LAMC2, CIMIP2B, TMEM40, ZPLD1, GDF15, PLAAT4, GALNT15, TEKT1, RPH3A, FGF5, RBM47, LOC122455342, DLX2, CDH1, TNNC1, FHAD1, CLN6, UPK2, WNT5B, APOL6, HOPX, HCRT, SCN7A, TRIM47, GALNT3, SPINK1, ANKRD33B, TAC1, CLDN4, KCNK6, HPN, PRR15L, SHISA9, CBLN1, HLX, NNMT, DLX1, EYA1, RGPD2, MYL4, MEOX1, EREG, GRHL3, MYMK, ANO9, AFP, CDH9, SLC7A7, BNC1, MYOM1, ZSCAN4, GALNT6, NDUFA7, KLF18, IGFL2, ONECUT3, DGCR6, CFAP161, C1orf116, MYO18A, NWD2, NUBP1, CLDN5, VTCN1, GSAP, RAB7B, VIPR2, MCIDAS, PAPLN, TRIM51, CFAP144, ENTPD2, GATA6, APOOL, CFAP107, PCDHGA6, SRR, PRAMEF14, SH2D4A, MCTP2, H3Y2, TPRX1, NR5A2, MYF5, COX5A, GRM8, CTSS, SHH, SYTL3, REM1, OGN, LYNX1, ZNF493, VGLL2, VGLL1, SPTB, KNSTRN, CDC50B, POTEF, HSPB6, MYOZ2, KCNJ16, PECAM1, SACK1E, ST14, CFAP206, SH3BGRL3, TRIM55, SERPINB7, AGTR2, H3C6, LOC102724200, SRMS, ARHGEF28, SHISA6, PTGER3, NFKBIL1, ESRP1, HOXB9, DNAI1, TRIM56, SERPINI2, FOXF1, MUC13, EPCAM, C7orf57, IYD, AFAP1L1, TRIM49, MYL1, CHRNA1, OLIG3, MACC1, PRR15, SP140L, SAMD9L, WDR77, CCDC170, KDM4F, SLC4A5, DDX19A, CRYBA1, CCNO, TSPAN14, ESRRB, SCNN1A, CA2, POU4F1, SPR, FREM1, SOAT2, ABCC3, PODXL, ERICH5, SPANXB1, HSPB7, NKX6-1, CFAP52, NPY, F5, WT1, H1-2, KRT7, CCHCR1, DRC9, GABRP, SLC24A4, ALPG, SPHKAP, SP9, CFAP77, DNAAF6, HRH1, UPK3B, MUC15, SLC35F2, HPSE, CHRM2, ZNF578, COL17A1, CCDC93, RAPSN, NBPF26, ANXA8L1, TINAGL1, GATA3, GPR87, RERG, SLCO2B1, CDH17, EFCC1, XCR1, UPK3A, CABLES1, NEXN, S100P, PTGIR, HABP2, ELAPOR1, TRIM49B, LRRN4, STOML3, DLX5, CRIPTO3, ELOVL7, CFHR1, NFU1, F13A1, RASSF10, PTGER2, DAPP1, PCDHA7, KIF19, CROCC2, ZNF717, SLC39A12, RAB17, PIK3R2, NFIX, PKP3, KRT17, PRG4, GATA4, TRIM43, ISX, TNFSF10, GJA4, TLCD4-RWDD3, VSIR, IRF8, DAW1, TCEAL5, PKHD1L1, NKX2-1, TMEM45B, TNFRSF11B, CFAP276, DHRS3, AKR1B15, CYTL1, CP, FRG2C, EVPL, GAD2, SLC34A2, FAM20A, TYRP1, TBX1, MEP1A, BBOX1, OTOL1, UBXN10, NAA50, ZNF684, TCF19, PRSS56, CNTNAP3B, CFAP47, SFRP4, NPIPB6, SULT1B1, PDIA6, ZNF614, HEPACAM2, DOK7, CFAP299, MYF6, ARHGEF38, MYOM3, KRT19, DMBX1, TRPM3, DYSF, XIRP2, ZNF560, ST6GALNAC1, C10orf71, MYOD1, FOXE1, SMCHD1, WFIKKN1, CST1, GCNT4, IL5RA, PCDHB5, KCNQ5, GLYR1, CUBN, KDM4E, FERMT1, TFEC, SELL, PKHD1, LGI3, OMG, CSF3R, CDHR4, TTC6, IAPP, CORIN, EOMES, RAX, ROPN1L, MRPL51, CCDC187, GSTA2, H3Y1, OMD, HLA-DRB1, CLIC5, PLPBP, SGCA, PRND, S100A9, MAP3K19, COL15A1, LHX2, FNTB, IFIH1, TBX2, SI, MTCP1, ARAP2, RGS1, TRIM64B, GRHL2, VIL1, EGLN3, WNT3A, RARRES1, NXPH1, COX6B2, ALDH1A1, MRPL30, CFAP95, MLIP, ANXA8, NKX2-2, EFNA1, ICOSLG, POF1B, C5orf58, PLN, BIVM, STK31, KIAA2012, CPHXL2, EFHC2, OR4D1, TFPI2, MRLN, BCL6B, AGR2, SLC6A12, CD3G, MYOG, CCDC68, FOXA2, LMOD3, HAS1, CFAP74, MAP3K7CL, KCNE4, GJA3, SELENOT, LMX1A, NPHS1, CHST9, CAPNS2, SPON1, TSPAN1, DNAH9, PRSS8, PSMC1, DPP4, TTR, TRIM51G, HAND2, TMEM235, DPEP1, GNAT3, TAF11L13, PCDHA6, TRIM49C, ARX, CFAP157, DNAI2, LIPH, UNC45B, ALX1, PLP2, IGFBP3, RBP2, TNFAIP6, RSPH4A, HGF, CAMK1D, SPRR3, CLIC6, MYMX, RNASEL, DRD1, LURAP1L, METRNL, C3, RFPL4B, SIX3, KHDC1L, CASP4, FGL2, TC2N, PSCA, MARCHF10, MUSK, ITGB8, JPH2, CARTPT, TUBB6, BHLHE41, AGFG1, CIMIP5, CD22, NPPB, TAL1, CD93, HCAR2, KLF13, TAF11L11, SUCNR1, MSX1, HLA-C, CIMIP6, NTN1, UPK1B, MYBPH, DDX47, CRIPTO, LRRC71, KLK11, AKR1B10, BDKRB1, ALDH1A3, FOLR1, RXRG, GALR1, RPL27, NKX6-2, PLA2G2A, KRT4, SLC17A9, RIMBP3B, PRAMEF12, LLGL2, SAR1A, AK7, IL33, APOL4, CNTNAP4, MUC16, C1QL3, TCF21, KCNV1, MGP, LOC102723475, HAPLN1, MEGF11, G0S2, TP73, PITX3, TACSTD2, SAMD12, NEB, KLHL41, PCSK1, ST8SIA5, AJAP1, CDCP1, DLX6, SPRR2F, C6orf132, GATA5, ITGA4, RTP4, WNT1, FEZF1, AMHR2, C11orf97, CEACAM6, LTBR, RUNX1, MYH8, PAQR5, ZNF229, SNX22, APOA4, CLDN7, TMCO4, ADGRF1, CRTC1, RAB25, PCDHGB4, AGT, KIF24, SETD9, TNMD, SERPINA1, PLSCR4, MCOLN3, ATP10B, LAD1, CFAP184, MSC, TRDN, ASB4, TSTD1, ALCAM, ESRP2, SIAH3, P2RX2, IER3IP1, LAT, MYH3, CHRNA2, EHF, CDH19, CRH, TMT1B, COX16, GPRC5A, PTGS2, HOXB1, NPNT, CD70, ARPIN-AP3S2, AKAP14, TAF11L14, RGL3, NT5DC4, MBD3L2B, APOA1, SLAMF8, CHAC1, UTP14C, DNAI7, APOBEC3B, CCDC60, DNAH11, ENTREP2, GJB2, CEACAM5, INSC, FGA, RAC2, IRAK3, SERPIND1, MUC12, POU4F2, ELF5, SYTL5, MYRF, CTSF, GJD4, TEKT4
